Paper: PMC10808212
Source: Rummagene, which extracts columns of genes from supplementary tables. Genes are given as human symbols even where the study used another organism, and not in the table's order.

Column: 41467_2024_44982_MOESM1_ESM.pdf-0-Unnamed_0
Genes (16): RPS23, RPS16, RPS21, RPS20, RPS28, RPS19, PSMD1, RPS17, RPS27, RPS5, RPS15, RPS25, RPS26, RPS13, RPS18, RPS24
